Paper: PMC6150391
Source: Rummagene, which extracts columns of genes from supplementary tables. Genes are given as human symbols even where the study used another organism, and not in the table's order.

Column: molecules-22-01879.nxml--P450_Enzyme
Caption: The activities of the individual CYP forms are listed in **Table 6**  Reactions used to evaluate the activity of different CYP forms and key experimental conditions used in each case. The substrate concentrations were set to the Km for the enzyme/substrate combination, specified substrate, and the quantities of HLM used are expressed in terms of the amount of the CYP enzyme present in the reaction mixtureCYP1ACYP2A6CYP2B6CYP2C8CYP2C9CYP2C19CYP2D6CYP2E1CYP3A
Genes (8): CYP2A6 CYP2B6 CYP2C19 CYP2C8 CYP2C9 CYP2D6 CYP2E1 CYP3A4
